Paper: PMC11961546 (part 3 of 5)
Gene lists read by software from the paper's tables and supplementary files (Rummagene). Names were converted to human gene symbols, whatever the organism studied; row order is not kept.

Column: 11010_2024_5064_MOESM7_ESM.xlsx-CD4_T_cell-gene
Genes (1818): ABCA1 ABCC1 ABCF1 ABCG1 ABHD3 ABHD5 ABLIM1 ABR ABTB2 ABTB3 ACAP2 ACOT9 ACP5 ACSL1 ACSL4 ACTB ACTG1 ACTN1 ACVR1 ADAM12 ADAM19 ADAT2 ADD3 ADGRE2 ADGRE5 ADGRG1 ADGRG3 AFDN AFG2A AFG3L2 AFTPH AGFG1 AGPAT4 AGPAT5 AHI1 AHNAK AHR AHSA1 AIF1 AIMP1 AKAP5 AKAP9 AKT3 ALDH1A2 ALOX5 ALOX5AP ALPK1 AMD1 ANAPC11 ANK3 ANKRD17 ANKRD33B ANKRD37 ANKRD49 ANP32A ANP32B ANP32E ANXA1 ANXA2 ANXA5 AOAH AP2B1 AP3M2 AP3S1 APBA2 APBB1IP APLP2 APOLD1 AQP3 AQP9 ARAP1 AREG ARFGAP3 ARHGAP10 ARHGAP15 ARHGAP21 ARHGAP26 ARHGAP35 ARHGDIB ARHGEF12 ARHGEF3 ARID5B ARIH1 ARL15 ARL3 ARL6IP1 ARPC1B ARPC2 ARPC3 ARPC5 ARPC5L ARRB2 ASAH1 ASAP1 ASPH ASXL2 ATAD2 ATF4 ATF6 ATF7IP ATF7IP2 ATG3 ATG7 ATOX1 ATP13A3 ATP1A1 ATP1B3 ATP2B1 ATP5F1A ATP5F1E ATP5IF1 ATP5MC3 ATP5ME ATP5MG ATP5MJ ATP5MK ATP5PB ATP5PD ATP5PF ATP6V0B ATP6V1A ATP6V1B2 ATP6V1C1 ATP6V1F ATP8A1 ATXN1 ATXN7L1 AZIN1 B3GNT5 B4GALT1 B4GALT5 BACH1 BACH2 BAG3 BANF1 BANP BASP1 BATF BAZ1A BAZ2B BCAS3 BCCIP BCL2 BCL2A1 BCL2L1 BCL6 BEX3 BICD1 BICDL1 BID BIRC3 BMPR2 BRAF BRD2 BRD7 BRD9 BRI3 BTBD9 BTF3 BTG1 BTG2 BTG3 BTLA BUD31 BZW1 C11orf58 C12orf57 C12orf75 C19orf53 C1QBP C5AR1 C9orf72 CACYBP CADM1 CALM1 CALM2 CALM3 CAMK1D CAMK4 CAPG CAPZA2 CAPZB CARD16 CASK CASP4 CASS4 CAST CATSPERB CBFB CBLB CBX3 CCDC107 CCDC117 CCDC141 CCDC167 CCDC50 CCDC6 CCL20 CCL3 CCL4 CCL5 CCND2 CCND3 CCNG2 CCNH CCNYL1 CCR4 CCR6 CCT3 CCT4 CD2 CD200 CD226 CD27 CD274 CD38 CD3D CD3G CD4 CD40LG CD47 CD48 CD52 CD55 CD6 CD69 CD7 CD74 CD82 CD83 CD84 CD96 CD99 CDA CDC42EP3 CDC42SE2 CDC5L CDK11B CDK14 CDK6 CDKAL1 CDKN1A CDKN2C CDR2 CDV3 CDYL2 CEBPB CEBPD CEBPZ CELF2 CEMIP2 CENPC CEP120 CEP128 CEP192 CERK CERS4 CERS6 CFAP97 CFL1 CFLAR CGAS CHD7 CHIC2 CHLSN CHMP1B CHN1 CHORDC1 CHST11 CHST15 CHST7 CISD2 CKS2 CLASP1 CLEC2B CLEC2D CLEC4E CLEC7A CLIC1 CLK1 CLTC CMIP CMSS1 CMTM2 CMTM3 CMTM6 CMTM7 CNIH1 CNOT6L COA3 COL6A3 COPA COPE COPS9 COQ10B CORO1A CORO1B COTL1 COX10 COX17 COX20 COX5A COX5B COX6B1 COX7A2 COX7B COX7C COXFA4L3 CPD CPEB3 CPEB4 CPM CPQ CPSF6 CR1 CRADD CREB3L2 CREB5 CREBBP CREM CRIP1 CRLF3 CROCC CRY1 CRYBG1 CSF2RB CSF3R CSGALNACT1 CSGALNACT2 CSNK1G1 CSNK1G3 CST7 CTBP2 CTLA4 CTNNAL1 CTSA CTSC CTSH CTSS CUL3 CUTA CUX1 CWC15 CWF19L2 CXCL13 CXCL16 CXCL8 CXCR2 CXCR3 CXCR4 CXCR6 CYBA CYCS CYRIA CYRIB CYSLTR1 CYSTM1 CYTH3 DAPK2 DAPP1 DARS1 DAXX DBI DCAF7 DCP2 DDHD1 DDIT3 DDX18 DDX21 DDX24 DDX3X DDX6 DDX60 DDX60L DECR1 DEDD2 DEK DENND4A DENND5A DENR DGKA DGKD DGKH DHRS7 DHRSX DIAPH2 DIPK1A DISC1 DLGAP1 DNAJA1 DNAJA2 DNAJA4 DNAJB1 DNAJB14 DNAJB4 DNAJB6 DNAJC15 DNAJC21 DNAJC5 DNAJC8 DNAJC9 DNM2 DNMT1 DNPH1 DOCK2 DOCK4 DOCK5 DOCK8 DOCK9 DOK2 DPM2 DPP4 DPYD DRAP1 DSE DSP DSTN DTHD1 DUSP1 DUSP16 DUSP2 DUSP4 DUSP5 DUT DYNC1I2 DYNLL1 E2F3 EBAG9 ECE1 EDARADD EED EEF1A1 EEF1B2 EEF2 EFHD2 EGR1 EGR3 EHD1 EIF1 EIF2S2 EIF3A EIF3G EIF3I EIF3J EIF3K EIF4A1 EIF4A2 EIF4A3 EIF4G3 EIF5 EIF5A EIF5B ELF2 ELK3 ELL2 ELMO1 ELOB ELOVL5 EMB EMC4 EML4 EMP3 ENO1 EPC1 EPG5 EPHA4 EPSTI1 ERAP2 ERGIC1 ERN1 ERO1B ESR2 ESYT2 ETF1 ETHE1 ETS2 ETV6 EVL EXOC2 EYA3 EZH2 F5 FAAH2 FABP5 FAM107B FAM13A FAM177A1 FAM184A FAM204A FAM241A FAM53B FAS FBXL20 FBXL5 FBXO11 FBXO32 FBXO34 FBXO45 FCER1G FCGR2A FCGR3B FCMR FCRL3 FGD4 FGFR1 FGFR1OP2 FGR FIBP FILIP1L FKBP11 FKBP4 FKBP5 FLI1 FLNA FLOT1 FLT1 FLT3LG FNDC3B FNIP1 FOS FOSB FOSL2 FOXK1 FOXN2 FOXN3 FOXO1 FOXO3 FOXP3 FPR1 FPR2 FRMD4B FRY FRYL FTH1 FTL FTO FURIN FUT8 FXR1 FXYD5 FYN G0S2 GAB2 GAB3 GADD45A GADD45B GADD45G GADD45GIP1 GALM GALNT10 GAPDH GATA3 GATAD2A GATAD2B GBE1 GBP1 GBP2 GBP4 GBP5 GCA GCC2 GCH1 GCNT1 GDE1 GEM GFOD1 GIMAP1 GIMAP4 GIMAP5 GIMAP7 GK GLCCI1 GLO1 GLRX GLS GLT1D1 GLUL GMCL1 GNA13 GNA15 GNAI2 GNAQ GNB1 GNG10 GNG2 GNG4 GNL3 GNLY GOLGA8B GOLM2 GPBP1 GPCPD1 GPD2 GPHN GPR171 GPR183 GPR65 GPSM3 GPX1 GPX4 GRAMD1B GRAP2 GRB2 GRK5 GSPT1 GSTO1 GSTP1 GTF3C6 GUSB GYS1 GZMA GZMB GZMH GZMK H1-10 H1-2 H1-3 H1-4 H2AC6 H2AZ1 H2AZ2 H2BC5 H2BC8 H3-3A H3-3B H4C3 HADHA HAVCR2 HAX1 HCK HDIP1 HEBP2 HECA HERC1 HERPUD1 HES1 HEXIM1 HIBCH HIF1A HIKESHI HIP1 HIPK2 HIVEP2 HLA-A HLA-DPA1 HLA-DQA1 HLA-DQB1 HLA-DRA HLA-DRB1 HMGB2 HMGN1 HMOX2 HNRNPC HNRNPD HNRNPDL HNRNPK HNRNPLL HNRNPM HPGD HPRT1 HPSE HS3ST3B1 HSDL2 HSP90AA1 HSP90AB1 HSP90B1 HSPA12A HSPA1A HSPA1B HSPA4 HSPA5 HSPA6 HSPA8 HSPB1 HSPD1 HSPE1 HSPH1 HTATIP2 HYCC2 ICA1 ICAM1 ICOS ID2 ID3 IDI1 IER2 IER3 IER5 IFI16 IFI27L2 IFI30 IFI35 IFI44 IFI6 IFITM2 IFITM3 IFNAR2 IFNGR1 IFNGR2 IFRD1 IGF1R IGF2R IGFL2 IGSF6 IK IKZF1 IKZF2 IKZF4 IL12RB2 IL13RA1 IL18R1 IL1B IL1R1 IL1R2 IL1RAP IL1RN IL26 IL2RA IL2RB IL32 IL6ST IL7R ILRUN IMMP2L INPP4B INPP5A INPP5D INPP5F INTS6 IPCEF1 IQGAP1 IQGAP2 IRAG2 IRAK3 IRF1 IRS2 ISG15 ISG20 ITGA5 ITGAV ITGAX ITGB1 ITM2A ITM2B ITPKB ITPR1 ITPR2 ITPRIP IVNS1ABP JAK1 JAML JARID2 JAZF1 JMY JOSD1 JUN JUNB JUND KANSL1 KAT2B KAT6B KATNBL1 KCNJ15 KDM6A KDM6B KDSR KIAA0319L KIAA0513 KIAA0825 KIF13B KLF12 KLF13 KLF2 KLF3 KLF7 KLHL2 KLHL28 KLRB1 KMT2E KRT14 KRT16 KRT17 KRT5 KTN1 LAIR2 LAMTOR5 LAPTM5 LARP7 LARS1 LAT2 LAX1 LAYN LCP1 LCP2 LDLRAD4 LEF1 LEO1 LEPROTL1 LGALS1 LGALS3 LHFPL6 LIME1 LIMK2 LIMS1 LITAF LMNA LMO4 LNPEP LPCAT1 LPP LRBA LRG1 LRIF1 LRRC23 LRRC8C LRRC8D LRRFIP1 LRRK2 LSM3 LST1 LTB LUZP1 LY6E LY75 LY96 LYAR LYN LYRM2 LYST MACF1 MACROH2A1 MAF MAFF MAGEH1 MALT1 MAML2 MAML3 MAN1A2 MAP2K3 MAP3K1 MAP3K4 MAP3K5 MAP4 MAP4K3 MAP4K4 MAPK1 MAPK6 MAPRE2 MARCKS MARK2 MAST4 MAT2A MBD2 MBD4 MBNL2 MBOAT1 MBOAT7 MBP MCF2L2 MCL1 MCOLN2 MCTP1 MCTP2 MCU MCUB MEAK7 MED13L MEGF9 MESD METAP2 METRNL METTL8 MFHAS1 MGAT4A MGAT5 MIB1 MICAL2 MICOS13 MIDN MIEN1 MKLN1 MLLT3 MLLT6 MNDA MOB3A MOB4 MORC3 MORF4L2 MPP7 MPZL3 MRPL1 MRPL18 MRPL20 MRPL21 MRPL3 MRPL33 MRPL34 MRPL52 MRPL57 MRPS16 MRPS18B MRPS18C MRPS21 MRPS31 MRPS33 MRPS5 MRPS6 MS4A6A MSI2 MSL3 MSN MSRA MT-ATP6 MT-ATP8 MT-CO1 MT-CO2 MT-CO3 MT-CYB MT-ND1 MT-ND2 MT-ND3 MT-ND4 MT-ND4L MT-ND5 MT1E MT2A MTHFD2 MTHFS MX1 MX2 MXD1 MYH9 MYL12A MYL12B MYL6 MYLIP MYO1E MYO1F MYO5A MYO7A MYO9B N4BP1 N4BP2 NAA16 NAA50 NAMPT NAP1L1 NAP1L4 NARS1 NASP NBN NBR1 NCALD NCBP3 NCF2 NCK1 NCK2 NCOA3 NCOA7 NCOR2 NDRG1 NDUFA1 NDUFA10 NDUFA3 NDUFA6 NDUFAF7 NDUFB1 NDUFB11 NDUFB2 NDUFB4 NDUFB9 NDUFC1 NDUFS6 NDUFV2 NEDD8 NEDD9 NEK10 NEK7 NELL2 NETO2 NFAT5 NFATC2 NFATC3 NFE2L2 NFE2L3 NFIL3 NFKB1 NFKBIA NFKBIZ NGRN NHP2 NICOL1 NIFK NIN NINJ1 NINJ2 NKG7 NKRF NLRC5 NMB NME2 NMRK1 NMT1 NOL7 NOL8 NOP10 NOP53 NOP56 NOP58 NPAT NPC1 NR3C1 NR3C2 NR4A1 NR4A2 NRIP1 NSD3 NSMCE1 NSMCE2 NSRP1 NT5C2 NT5C3A NT5DC1 NUB1 NUCKS1 NUCLEOLIN NUDC NUDT16 NUFIP2 NUMB NUP210L NUP98 NUSAP1 OAS1 OAT OAZ1 OGFRL1 OPRM1 OPTN OSBPL3 OSBPL8 OSM OSTF1 OTUB1 OXNAD1 P2RY10 P2RY8 P4HA1 PA2G4 PABPC1 PABPC4 PACS1 PACSIN2 PAG1 PAIP2 PAK1 PAK2 PAM PARD6G PARK7 PARP8 PARP9 PATJ PBX4 PCBP1 PCCA PCED1B PCNX1 PCNX2 PDAP1 PDCD1 PDCD5 PDCL3 PDE3B PDE4B PDE4D PDE7B PDIA3 PDIA6 PDS5A PEBP1 PELI1 PER1 PERP PFDN1 PFDN4 PFKFB3 PFN1 PGGHG PGP PHACTR1 PHACTR2 PHB2 PHC2 PHC3 PHEX PHF11 PHF20L1 PHF21A PHF6 PHF8 PHKB PHLDA1 PHTF2 PICALM PIK3AP1 PIK3CA PIK3CD PIK3CG PIK3R1 PIK3R5 PILRA PIM3 PIP4K2A PITPNA PITPNC1 PKIA PKM PKP4 PLAGL1 PLAUR PLCG2 PLCL1 PLCXD2 PLD1 PLEK PLIN2 PLPP1 PLSCR1 PLXDC2 PLXNC1 PMAIP1 PNKD PNRC1 POLE3 POLG2 POLR1D POLR2A POLR2L POMP POU2F1 PPA1 PPARG PPCDC PPDPF PPID PPIE PPIF PPM1G PPP1CC PPP1R10 PPP1R13B PPP1R14B PPP1R15A PPP1R16B PPP1R2 PPP2R5A PPP2R5C PPP3CA PPP3CB PPP4R2 PRDM1 PRDM2 PRDX1 PREX1 PRKACB PRKAR1B PRKAR2A PRKCA PRKCB PRKD2 PRKDC PRKRIP1 PRKX PRMT2 PROK2 PRORP PRP4K PRPF40A PRPF6 PRR5L PRRG4 PSAP PSEN1 PSMA1 PSMA4 PSMA7 PSMB10 PSMB3 PSMB4 PSMB6 PSMB9 PSMC3 PSMD7 PSME1 PSME2 PSME3IP1 PSTPIP2 PTAFR PTEN PTGER4 PTGES3 PTGS2 PTK2B PTMA PTOV1 PTP4A2 PTPN1 PTPN11 PTPN12 PTPN13 PTPN22 PTPRE PTPRJ PTPRM PTTG1 PYURF QKI QTMAN RAB11A RAB11FIP1 RAB1A RAB27A RAB30 RAB31 RAB7A RAB8B RAB9A RABGAP1L RABGEF1 RAC1 RACK1 RAD21 RALB RALBP1 RALGAPA1 RALGAPA2 RANBP1 RANBP2 RANBP9 RANGAP1 RAP1A RAP1B RAP1GDS1 RAPGEF2 RAPGEF6 RASA3 RASGRP1 RASSF2 RASSF3 RBBP8 RBIS RBL2 RBM17 RBM42 RBM47 RBM8A RBMS1 RBMX RBPJ RBX1 RCAN3 RCOR1 RDX RECQL REEP3 REEP5 REL RELB RELCH RESF1 REST RETREG1 REV1 RFC1 RFTN2 RGCC RGS1 RGS10 RGS2 RHBDD1 RHOG RHOQ RILPL2 RIN3 RIPK2 RIPOR2 RLF RNF115 RNF125 RNF13 RNF130 RNF138 RNF144B RNF149 RNF19A RNF19B RNF213 RNF24 ROMO1 RORA RPA3 RPL10 RPL10A RPL11 RPL12 RPL13 RPL13A RPL14 RPL17 RPL18 RPL18A RPL19 RPL21 RPL22 RPL23 RPL23A RPL26 RPL26L1 RPL27 RPL27A RPL3 RPL30 RPL31 RPL32 RPL34 RPL36A RPL37 RPL37A RPL38 RPL5 RPL7 RPL7A RPL9 RPLP0 RPLP2 RPS10 RPS11 RPS12 RPS13 RPS14 RPS15A RPS16 RPS17 RPS18 RPS20 RPS21 RPS23 RPS25 RPS26 RPS27 RPS27A RPS27L RPS29 RPS3 RPS3A RPS4X RPS6 RPS6KA5 RPS7 RPS8 RPSA RSL1D1 RSRC2 RTF1 RTKN2 RTN4 RUNX1 RUNX2 RUNX3 RUVBL2 RWDD1 RYBP S100A10 S100A11 S100A12 S100A2 S100A4 S100A6 S100A8 S100A9 S100P S1PR4 SAE1 SAMD3 SAMD9L SAMSN1 SAP30 SARAF SARS1 SASH3 SAT1 SBF2 SC5D SCML4 SDCBP SEC11A SEC11C SEC14L1 SEC62 SELENOK SELENOS SEM1 SEPTIN7 SEPTIN9 SERBP1 SERINC5 SERPINA1 SERPINB1 SERPINE2 SERPINH1 SERTAD1 SERTAD2 SESN3 SET SF3B2 SF3B5 SFI1 SFMBT1 SFMBT2 SFN SGK1 SGK3 SGMS1 SGPP1 SGPP2 SH2D2A SH3BGRL3 SH3GLB1 SH3KBP1 SH3PXD2A SIK3 SIPA1L1 SIRPG SIRT1 SKAP1 SKAP2 SKI SKIC8 SKIL SLA SLAIN2 SLAMF1 SLAMF6 SLBP SLC10A1 SLC11A1 SLC12A6 SLC16A1 SLC16A3 SLC16A7 SLC20A1 SLC25A13 SLC25A37 SLC25A5 SLC25A6 SLC2A3 SLC38A2 SLC39A11 SLC41A2 SLC43A2 SLC45A4 SLC5A3 SLC7A5 SLC8A1 SLC9A9 SLCO3A1 SLF1 SLFN11 SLFN5 SLK SLU7 SMAD3 SMAD7 SMAP2 SMARCA2 SMARCA5 SMARCC1 SMC4 SMCO4 SMDT1 SMURF2 SMYD3 SNAP23 SNRNP27 SNRPB2 SNRPC SNRPD1 SNRPD2 SNRPE SNTB2 SNW1 SNX10 SNX25 SNX3 SNX5 SNX9 SOCS3 SOD1 SOD2 SON SORL1 SOS1 SOX4 SP140L SPAG9 SPATS2L SPCS1 SPEN SPI1 SPOCK2 SPOPL SPTAN1 SPTBN1 SPTY2D1 SQLE SQSTM1 SREK1IP1 SRGAP3 SRGN SRI SRP14 SRP72 SRPK2 SRRM1 SRSF10 SRSF12 SRSF3 SRSF7 SSRP1 ST13 ST6GAL1 ST6GALNAC3 ST8SIA1 STAM STAMBPL1 STAT1 STAT3 STAT4 STAT5B STING1 STIP1 STK10 STK24 STK38 STK39 STK4 STK40 STT3B STX3 SUB1 SUCLG1 SUCLG2 SUGP2 SUMO1 SUMO2 SUPT16H SUPT3H SUPT5H SUSD6 SVIL SVIP SYAP1 SYF2 SYK SYNE1 SYNGR2 SYNJ2 SYTL2 TAF1B TAGAP TAGLN2 TANK TARS1 TARS3 TAX1BP1 TBC1D4 TBC1D5 TBC1D8 TBCA TBCB TBL1X TBXAS1 TC2N TCEAL4 TCEAL8 TCF7 TCF7L2 TCP1 TDRD3 TECPR2 TENT4B TENT5C TERF2IP TET2 TET3 TG TGFB1 TGFBR2 THADA THEMIS THOC2 THOC7 TIAM1 TIFA TIGIT TIMM13 TIMM8B TIMP1 TIMP2 TKT TLE4 TLE5 TLK1 TLR2 TMA16 TMCC1 TMCC3 TMCO1 TMEM154 TMEM167A TMEM243 TMEM258 TMEM273 TMEM71 TMPO TMSB10 TMSB4X TNF TNFAIP2 TNFAIP3 TNFAIP6 TNFRSF18 TNFRSF1A TNFRSF1B TNFRSF25 TNFRSF4 TNFRSF9 TNFSF10 TNFSF13B TNFSF14 TNFSF8 TNIK TNIP3 TNRC6C TOB1 TOM1 TOX TOX2 TP53INP1 TPD52 TPI1 TPM3 TPM4 TPR TPST1 TPT1 TRA2B TRABD2A TRADD TRAF1 TRAF3 TRAF3IP3 TRAT1 TREM1 TRERF1 TRIB1 TRIM22 TRIM25 TRIM26 TRIM59 TRPC4AP TRPS1 TSC22D2 TSC22D3 TSHR TSHZ1 TSHZ2 TSPAN13 TSPAN5 TSPYL2 TTC39C TTC7A TTN TUBA1A TUBA1B TUBB TUBB4B TUFM TULP2 TULP4 TUT7 TXK TXN TXN2 TXNDC17 TXNIP TYMP TYROBP TYW5 U2SURP UBA52 UBALD2 UBAP1 UBASH3B UBB UBC UBE2B UBE2D1 UBE2D3 UBE2H UBE2K UBE2Q1 UBE2R2 UBE2S UBL3 UBL5 UBR1 UBR2 UBTF UBXN2B UBXN4 UCP2 UGCG UGP2 UHRF2 UPF2 UQCR10 UQCRB UQCRC1 UQCRFS1 UQCRQ USP1 USP12 USP16 USP32 USP47 USP48 USP8 USPL1 UST UTP11 UVRAG VAMP5 VASP VAV1 VAV3 VDAC1 VEGFA VIM VNN2 VOPP1 VPS13B VPS13D VPS37B VPS4B VPS54 VPS8 VSIR VTI1A VWA8 WBP11 WDFY1 WDFY3 WDR1 WDR26 WDR43 WHRN WNK1 WSB1 XAF1 XRCC1 YBX1 YME1L1 YPEL5 YTHDC1 YWHAB YWHAE YWHAH YWHAQ YY1 ZBTB1 ZBTB16 ZBTB20 ZBTB38 ZC3H12C ZC3H12D ZC3H13 ZC3H15 ZC3HAV1 ZCCHC10 ZCRB1 ZDBF2 ZDHHC14 ZDHHC18 ZEB1 ZEB2 ZFAND2A ZFAND3 ZFAND5 ZFP36 ZFP36L1 ZFP36L2 ZFYVE16 ZFYVE28 ZMAT2 ZMYND8 ZNF267 ZNF281 ZNF292 ZNF331 ZNF438 ZNF831 ZNHIT1 ZNRF1 ZRANB1 ZRANB2 ZSWIM6

Column: 11010_2024_5064_MOESM7_ESM.xlsx-CD8_T_cell-gene
Genes (1656): AAK1 ABCA2 ABCB1 ABCC1 ABCF1 ABCG1 ABHD18 ABHD3 ABL1 ABLIM1 ABTB2 ACP5 ACSL4 ACTB ACTG1 ACTR3 ACYP2 ADAM19 ADAMTS17 ADCY3 ADD3 ADGRG1 ADGRG5 ADK ADSS2 AFAP1L2 AFF1 AGFG1 AGPAT5 AGPS AGTPBP1 AHCYL2 AHI1 AHNAK AHR AHSA1 AIMP1 AKAP5 AKIRIN1 AKNA AKT3 ALOX5AP AMD1 ANAPC11 ANK3 ANKFY1 ANKH ANKRD12 ANKRD36 ANKRD36C ANKRD44 ANKRD49 ANP32B ANP32E ANTXR2 ANXA1 ANXA6 AOAH AOPEP AP2B1 APBA2 APC APLP2 APOBEC3C APOBEC3G APRT ARAP2 ARB2A ARFGEF1 ARHGAP15 ARHGAP18 ARHGAP21 ARHGAP25 ARHGAP26 ARHGAP4 ARHGAP45 ARHGEF1 ARHGEF3 ARHGEF7 ARHGEF9 ARID1A ARID4B ARIH1 ARL15 ARL6IP1 ARL8B ARPC1B ARPC2 ARPC3 ARPC5 ASH1L ASXL2 ATF7IP2 ATG16L1 ATG2A ATG7 ATM ATOSA ATP1B3 ATP2A2 ATP2A3 ATP2B1 ATP2C1 ATP5F1C ATP5F1E ATP5MC3 ATP5ME ATP5MF ATP5MG ATP5MJ ATP5MK ATP5PB ATP5PD ATP5PF ATP6V1A ATP8A1 ATP8B4 ATP9B ATR ATXN1 ATXN7 ATXN7L1 AUTS2 AVL9 AZIN1 B4GALT1 BACH2 BAG3 BARD1 BATF BAZ1A BBX BCAS3 BCL11B BCL2 BCL2L11 BCLAF1 BICDL1 BICRAL BIN2 BIRC3 BIRC6 BLOC1S1 BRAF BRCA1 BRD10 BRWD1 BRWD3 BST2 BTBD9 BTG1 BTG2 BTN3A1 BTN3A2 BZW1 C11orf58 C12orf57 C19orf53 C1QBP C2CD5 CACYBP CALM1 CALM3 CAMK2D CAMK4 CAMKMT CAPZA1 CARD8 CASK CASP4 CASP8 CASS4 CAST CATSPERB CBFB CBL CBLB CBX3 CCDC141 CCDC66 CCDC88C CCDC91 CCL3 CCL3L3 CCL4 CCL4L2 CCL5 CCM2 CCND2 CCND3 CCNH CCR5 CCT2 CCT3 CCT4 CD2 CD200R1 CD247 CD3D CD3G CD47 CD48 CD5 CD52 CD53 CD55 CD58 CD6 CD63 CD69 CD7 CD74 CD82 CD84 CD8A CD8B CD96 CDC14A CDC42SE2 CDC5L CDC7 CDC73 CDK11B CDK13 CDK14 CDK17 CDK6 CDKAL1 CDKN2C CDR2 CDV3 CDYL CEBPB CEBPD CEBPZ CELF2 CEMIP2 CENPK CENPM CENPP CEP128 CEP192 CEP83 CEP85L CERS6 CFAP97 CFL1 CFLAR CGAS CHCHD1 CHD2 CHD9 CHIC2 CHLSN CHORDC1 CHST11 CHST12 CHURC1 CIAO1 CKLF CKS2 CLCN3 CLDND1 CLEC2B CLIC1 CLK1 CLNK CMC1 CMIP CMTM3 CMTM7 CNOT2 CNOT6L COG5 COMMD10 COP1 COPA COPS9 COQ10B CORO1A COTL1 COX17 COX20 COX4I1 COX5B COX6B1 COX7A2 COX7C CPD CPEB3 CRACR2A CREBRF CREM CRIM1 CRIP1 CRY1 CRYBG1 CSF1 CSNK1G1 CTBP1 CTLA4 CTNNAL1 CTNNB1 CTSC CTSD CTSW CUL3 CUL4A CWC15 CWF19L2 CXCL13 CXCL8 CXCR4 CYCS CYFIP2 CYLD DAPK2 DBI DCTPP1 DDHD1 DDIT4 DDT DDX17 DDX18 DDX21 DDX24 DDX39B DDX6 DDX60 DDX60L DECR1 DEDD2 DEF6 DEK DENND1B DENND1C DENND2D DENND4A DENND4C DENND6A DENR DGKA DGKD DGKE DGKH DGLUCY DIAPH2 DIDO1 DIP2A DIPK1A DLG1 DMTF1 DNAJA1 DNAJA4 DNAJB1 DNAJB14 DNAJB6 DNAJC13 DNAJC15 DNAJC5 DNAJC8 DNMT1 DNPH1 DOCK10 DOCK11 DOCK2 DOCK8 DOK2 DPP8 DPYD DSTN DTHD1 DTL DUSP1 DUSP10 DUSP2 DUSP4 DUSP5 DUT DYNC1I2 DYNLL1 DYNLT1 EAPP EBAG9 ECI2 EEF1A1 EEF1B2 EEF1D EEF1G EEIG1 EEIG2 EFHD2 EFR3A EGR1 EID1 EIF1 EIF2S2 EIF3A EIF3E EIF3I EIF3J EIF4A1 EIF4E3 EIF4G3 EIF5 EIF5A EIF5B ELF1 ELL2 ELOB ELOVL5 ELOVL6 EMB EMC4 EML4 EMP3 ENO1 ENSA ENTPD1 EPB41 EPG5 EPHA4 EPS15 ERAP2 ERBIN ERCC5 ERCC6L2 ERH ERI1 ERICH1 ERN1 ERO1B ESCO1 ESYT2 ETS1 EVL EXOC2 EXOC4 EXOC6 EXOG EXT1 EZH2 EZR F2R FABP5 FAM107B FAM117A FAM120B FAM13A FAM177A1 FAM184A FAM3C FAM53B FANCL FAR1 FARS2 FAU FBXL17 FBXO11 FBXO32 FBXO34 FBXW4 FBXW7 FGD3 FHIP2A FKBP1A FKBP3 FKBP4 FKBP5 FLI1 FNDC3A FNDC3B FOS FOSB FOSL2 FOXN3 FOXP1 FTH1 FTL FTO FUT8 FXR1 FXYD5 FYB1 FYCO1 FYN G3BP2 GAB3 GADD45B GADD45G GADD45GIP1 GALNT10 GALNT2 GAPDH GAS7 GBE1 GBP2 GBP5 GCC2 GCNT1 GEM GFM2 GFOD1 GGA2 GIMAP1 GIMAP4 GIMAP5 GIMAP7 GIT2 GLCCI1 GLIPR2 GLMN GLO1 GLS GNA13 GNAI2 GNG2 GNLY GNPTAB GOLIM4 GOLM1 GPATCH2 GPATCH8 GPBP1 GPHRA GPHRB GPR155 GPR174 GPR183 GPRIN3 GPX4 GRAMD1B GRAP2 GRB2 GRK5 GSTP1 GTPBP1 GZMB GZMK GZMM H1-10 H1-2 H1-3 H1-4 H2AZ1 H2AZ2 H3-3A H3-3B H4C3 HADHA HAVCR2 HDAC4 HDLBP HEATR5A HECA HELB HELLS HERC4 HERC5 HERPUD1 HIBCH HIKESHI HIP1 HIPK1 HLA-DMA HLA-DQA2 HLA-DRB1 HLA-F HMGB2 HMGN1 HMGN2 HMOX1 HNRNPA1 HNRNPD HNRNPK HNRNPM HOPX HP1BP3 HPRT1 HSH2D HSP90AA1 HSP90AB1 HSP90B1 HSPA1A HSPA1B HSPA4 HSPA5 HSPA6 HSPA8 HSPB1 HSPD1 HSPE1 HSPH1 ICOS ID2 ID3 IER2 IER5 IER5L IFI16 IFI27 IFI35 IFI44 IFI6 IFITM2 IFITM3 IFNAR2 IFNG IFRD1 IGF2R IK IKBKB IKZF1 IKZF2 IKZF3 IL10RA IL2RG IL7R INPP4A INPP4B INPP5D INPP5F INTS6 INTS6L IQGAP2 IQSEC1 IRAK4 IRF2BP2 IRF4 ISCU ISG15 ISY1 ITCH ITFG1 ITGA1 ITGA2 ITGA4 ITGA5 ITGAE ITGAL ITGB1 ITK ITM2A ITPR1 ITPR2 ITSN2 IVNS1ABP JAK1 JAKMIP2 JAML JARID2 JAZF1 JMJD6 JMY JOSD1 JUN JUNB JUND KANSL1 KCNAB2 KDM6A KIAA0825 KIAA1671 KIF5B KIR2DL4 KLC1 KLF12 KLF13 KLF2 KLF3 KLF6 KLHDC4 KLHL2 KLHL24 KLHL25 KLRC2 KLRD1 KLRG1 KLRK1 KMT2E KRT14 KRT16 KRT17 KRT5 KRT6A KTN1 LAIR2 LARP7 LAT2 LATS1 LAX1 LAYN LBH LCP2 LDAH LDHB LDLRAD4 LEPROTL1 LGALS1 LGALS3 LIMA1 LIMD2 LIME1 LIMK2 LITAF LNPEP LPAR6 LPGAT1 LPP LRBA LRCH3 LRIF1 LRIG1 LRPPRC LRRC8C LRRFIP1 LSM7 LSP1 LTB LUC7L2 LUZP1 LY6E LYRM4 LYST MACROH2A1 MAD1L1 MAF MAL MALT1 MAML2 MAN1A1 MAN2A1 MAP2K1 MAP2K6 MAP3K5 MAP4K3 MAP4K4 MAP4K5 MAPK8 MAPKAPK2 MAPRE2 MAST4 MBD5 MBNL1 MBNL2 MBOAT7 MCL1 MCM3 MCM4 MCM5 MCM6 MCM7 MCM9 MCTP2 MCU MCUB MDM4 MEAK7 MEF2A MEGF9 MESD METAP2 METRNL METTL15 MFSD6 MGAT4A MGAT5 MICU2 MIDN MIEN1 MIF MKLN1 MLEC MLKL MLLT3 MOB4 MON2 MORF4L2 MPG MPRIP MPZL3 MRPL1 MRPL18 MRPL33 MRPL34 MRPL52 MRPS18B MRPS5 MRPS6 MRTO4 MSI2 MSN MT-ATP6 MT-ATP8 MT-CO1 MT-CO2 MT-CO3 MT-CYB MT-ND1 MT-ND2 MT-ND3 MT-ND4 MT-ND4L MT-ND5 MT-ND6 MT1E MT2A MTAP MTCH1 MTG1 MTHFD1L MTHFD2 MTR MVB12B MX1 MXD1 MXI1 MYCBP2 MYL12A MYLIP MYO1E MYO1F MYO5A MYO7A MYO9B MZT2B N4BP2L2 NAA16 NAA38 NAA50 NABP1 NACA NAMPT NAP1L1 NAP1L4 NARS1 NASP NCALD NCK2 NCOR2 NDFIP2 NDUFA10 NDUFA12 NDUFA13 NDUFA2 NDUFA3 NDUFA6 NDUFAB1 NDUFB1 NDUFB2 NDUFB3 NDUFC1 NDUFC2 NDUFV1 NDUFV2 NEDD9 NEK7 NELL2 NEU1 NF2 NFAT5 NFATC2 NFATC3 NFE2L3 NFIL3 NFKB1 NFKBIA NFKBIZ NFX1 NGLY1 NIBAN1 NICOL1 NIN NIPBL NKG7 NKRF NKTR NLRC3 NLRC5 NME1 NME2 NMRK1 NMT1 NNT NOL8 NOP53 NOP58 NPC1 NPM1 NR3C1 NR4A1 NR4A2 NRF1 NSD1 NSD2 NUB1 NUCB2 NUCKS1 NUCLEOLIN NUDC NUFIP2 NUP210 NUP98 NUSAP1 OAZ1 OGT OOEP OPTN ORC2 ORMDL1 OSBPL3 OSBPL8 OST4 OXCT1 OXNAD1 P2RY8 PABPC1 PACS1 PAIP1 PAK2 PAM PAN3 PARD6G PARK7 PARP1 PARP15 PARP4 PARP8 PARP9 PATJ PBX3 PCBP1 PCED1B PCLAF PCM1 PCNA PCNX1 PCNX2 PCSK7 PDAP1 PDCD1 PDCD4 PDCD5 PDCL3 PDE3B PDE4A PDE4B PDE4D PDE7A PDE7B PDIA3 PDIA6 PDSS2 PEBP1 PELI1 PER1 PEX14 PFDN1 PFDN5 PFN1 PHC3 PHF6 PHF8 PHKB PHLDA1 PHLPP1 PHPT1 PHYKPL PIAS1 PIK3AP1 PIK3CA PIK3CB PIK3CG PIK3IP1 PIK3R1 PIK3R5 PIP4K2A PITPNC1 PJA2 PKM PLCG2 PLCL2 PLIN2 PLPP1 PLSCR1 PMAIP1 PNRC1 POLR2B POLR2G POLR2J3 POLR2L POU2F1 PPCS PPDPF PPIA PPID PPIF PPM1B PPP1CA PPP1CB PPP1R13B PPP1R15A PPP1R16B PPP1R2 PPP1R21 PPP2CA PPP2R2B PPP2R5A PPP2R5C PPP3CB PPP3CC PPP3R1 PPP4R2 PPP4R3B PPP5C PPP6R1 PPP6R2 PRDX1 PRDX5 PRDX6 PREX1 PRF1 PRIM2 PRKAA1 PRKACB PRKAG2 PRKAR2A PRKCA PRKCB PRKCH PRKCQ PRKDC PRKX PRMT2 PRNP PRORP PRP4K PRPF38B PRPF40A PRPF6 PRR14L PRR5L PRRC2B PRRG4 PSIP1 PSMA1 PSMA2 PSMA4 PSMA5 PSMA6 PSMA7 PSMB10 PSMB4 PSMB6 PSMB7 PSMB8 PSME1 PSME2 PSME3IP1 PSME4 PTAR1 PTEN PTGES3 PTK2B PTMA PTMS PTPN11 PTPN22 PTPN4 PTPRA PTPRC PTPRJ PUM2 PXK QKI QTMAN R3HDM1 R3HDM2 RAB10 RAB11FIP1 RAB27A RAB3GAP1 RAB5IF RAB8B RABEP1 RABGAP1 RABGAP1L RAC1 RACK1 RAD21 RAD50 RAD51B RAD9A RALA RALBP1 RALGAPA1 RALGAPA2 RALGAPB RALY RANBP1 RANBP2 RANBP9 RANGAP1 RAP1B RAP1GDS1 RAPGEF1 RAPGEF2 RASA2 RASA3 RASGEF1B RASGRP1 RASSF3 RBBP6 RBL1 RBL2 RBM17 RBM26 RBM42 RBM8A RBMS1 RBMX RBPJ RBX1 RC3H2 RCAN3 RCOR1 RCSD1 RDX RECQL REL RELB RERE RESF1 REV3L RFC1 RFC2 RFFL RFTN1 RFX7 RGCC RGS1 RGS2 RHOA RICTOR RILPL2 RIN3 RIPOR2 RNASEH2B RNASEH2C RNASEK RNF111 RNF125 RNF13 RNF138 RNF145 RNF149 RNF166 RNF168 RNF19A RNF213 RNF4 RNGTT ROMO1 RPA1 RPA3 RPL10 RPL10A RPL11 RPL12 RPL13 RPL13A RPL14 RPL15 RPL17 RPL18 RPL18A RPL19 RPL21 RPL22 RPL23 RPL23A RPL24 RPL26 RPL27 RPL27A RPL28 RPL29 RPL3 RPL30 RPL31 RPL32 RPL34 RPL35 RPL35A RPL36 RPL36A RPL37 RPL37A RPL38 RPL39 RPL4 RPL41 RPL5 RPL6 RPL7 RPL7A RPL8 RPL9 RPLP0 RPLP1 RPLP2 RPRD2 RPS10 RPS12 RPS13 RPS14 RPS15 RPS15A RPS16 RPS17 RPS18 RPS19 RPS2 RPS20 RPS21 RPS23 RPS24 RPS25 RPS26 RPS27 RPS27A RPS27L RPS28 RPS29 RPS3 RPS3A RPS4X RPS4Y1 RPS5 RPS6 RPS7 RPS8 RPS9 RPSA RSL1D1 RSRC2 RTF1 RTN3 RUFY3 RUNX1 RWDD1 RYBP RYR2 S100A10 S100A2 S100A4 S100A6 S100A8 S100PBP SACK1D SAMD3 SAMD9L SAMHD1 SAMSN1 SAP18 SARAF SASH3 SAT1 SCAF8 SCFD2 SCML4 SDCBP SEC11C SEC14L1 SEC31A SEC62 SECISBP2 SEL1L3 SELENOH SELENOS SENP6 SENP7 SEPTIN7 SEPTIN9 SERBP1 SERPINB1 SERPINH1 SERTAD1 SESN3 SET SF3B5 SFMBT2 SFN SGK3 SGMS1 SGPP2 SH2D2A SH3BGRL3 SH3BP1 SH3GLB1 SHLD1 SIAH2 SIDT1 SIK3 SIPA1L1 SIRPG SKAP1 SKI SKIC8 SKIL SLA SLAMF1 SLAMF6 SLAMF7 SLBP SLC12A2 SLC16A7 SLC20A2 SLC23A2 SLC25A12 SLC25A26 SLC25A5 SLC27A4 SLC30A9 SLC38A1 SLC38A2 SLC39A11 SLC39A6 SLC3A2 SLC4A7 SLC5A3 SLC6A6 SLC7A5 SLC9A9 SLF1 SLFN12L SLFN5 SLK SMAD2 SMAD3 SMAD4 SMAD7 SMARCA5 SMC2 SMCHD1 SMDT1 SMURF2 SMYD3 SNAP23 SNAP47 SND1 SNRPB SNRPB2 SNRPC SNRPD2 SNRPE SNTB1 SNTB2 SNW1 SNX13 SNX25 SNX3 SNX9 SOCS1 SOD1 SOD2 SON SOX4 SP100 SPATA13 SPATS2L SPECC1L SPOCK2 SPON2 SQSTM1 SREK1 SREK1IP1 SRGAP3 SRGN SRP14 SRP9 SRPK2 SRRM1 SRSF10 SRSF3 SS18 SSBP3 SSH2 SSRP1 ST13 ST8SIA1 ST8SIA4 STAG1 STAM STAMBPL1 STAT1 STAT3 STAT4 STAT5A STAT5B STAU2 STIM1 STING1 STIP1 STK10 STK17A STK38 STK39 STK4 STMN1 STX16 STXBP5 SUCLG1 SUCLG2 SUGP2 SUMF1 SUPT3H SVIP SYAP1 SYF2 SYNE1 SYNE2 SYNGR2 SYNJ2 SYNRG SYTL3 TAF15 TAGAP TAGLN2 TALDO1 TANK TAOK1 TARS1 TAX1BP1 TBC1D1 TBC1D15 TBC1D22A TBC1D23 TBC1D4 TBC1D5 TBCB TBCK TBL1XR1 TC2N TCF12 TCP1 TENT2 TENT4B TENT5C TERF2IP TET2 TGFB1 TGFBR2 THEMIS THOC7 TIAM1 TIGIT TIPARP TLE4 TMBIM4 TMC8 TMCC1 TMCO1 TMEM131L TMEM14B TMEM160 TMEM181 TMEM258 TMEM71 TMSB10 TMSB4X TNF TNFAIP3 TNFAIP8 TNFRSF18 TNFRSF1B TNFRSF4 TNFRSF9 TNFSF10 TNFSF14 TNFSF4 TNIK TNKS TNRC6A TNRC6B TNRC6C TOB1 TOMM5 TOMM6 TOMM7 TOP1 TOX TP53INP1 TPD52 TPI1 TPM3 TPM4 TPP2 TPR TPRG1 TPT1 TRAF1 TRAF3 TRAF3IP3 TRAPPC12 TRAPPC9 TRERF1 TRIM14 TRIM22 TRIM26 TRIM33 TRIM38 TRIM56 TRPC4AP TSC22D2 TSC22D3 TSHZ1 TSHZ2 TSPAN5 TSPYL2 TTC1 TTC13 TTC14 TTC17 TTC39B TTC39C TTC9 TTN TUBA1B TUBB4B TULP2 TVP23C TXN TXN2 TXNDC17 TXNIP TYMP TYMS U2SURP UBA52 UBAC2 UBASH3A UBASH3B UBB UBC UBE2B UBE2D3 UBE2F UBE2H UBE2K UBE2S UBE2W UBL3 UBL5 UBR1 UBR3 UBR5 UBTF UBXN4 UCP2 UHRF2 UMAD1 UPF2 UPP1 UQCR10 UQCRB UQCRFS1 UQCRQ URI1 USP1 USP15 USP16 USP24 USP25 USP28 USP34 USP36 USP37 USP9Y USPL1 UTRN UTY VAMP5 VDAC1 VIM VMP1 VPS13D VPS37B VPS45 VPS4B VRK1 VTI1A VWA8 WBP11 WDR26 WDR7 WDR76 WHRN WIPF1 WRN WWOX WWP1 WWP2 XKR6 XPO1 XPO4 YARS1 YEATS2 YIPF4 YME1L1 YPEL2 YPEL5 YTHDC2 YWHAB YWHAE YWHAG YY1 YY1AP1 ZAP70 ZBP1 ZBTB1 ZBTB20 ZBTB38 ZC3H12C ZC3H13 ZC3H15 ZC3H6 ZC3HAV1 ZCCHC7 ZCRB1 ZDHHC14 ZEB2 ZFAND2A ZFP36 ZFP36L1 ZFP36L2 ZFYVE28 ZHX2 ZMAT2 ZNF207 ZNF267 ZNF331 ZNF407 ZNF506 ZNF638 ZNF655 ZNF708 ZNF718 ZNF721 ZNF83 ZNF831 ZNF91 ZNRF2 ZRANB2 ZSWIM6 ZZEF1
